Gene lists read by software from the paper's tables and supplementary files (Rummagene). Names were converted to human gene symbols, whatever the organism studied; row order is not kept.

Genes (1394): AAK1 ABAT ABCA1 ABCB1 ABCC1 ABCC5 ABCC8 ABCC9 ABCG2 ABHD12 ABHD16A ABHD6 ABL1 ABL2 ACAD10 ACE ACE2 ACHE ACLY ACMSD ACOX1 ACOX3 ACP3 ACSL5 ACTR2 ACTR3 ACVR1 ACVR1B ACVR2A ACVR2B ACVRL1 ADA ADAM17 ADCK1 ADH1A ADH1B ADH1C ADK ADORA1 ADORA2A ADORA2B ADORA3 ADRA1A ADRA1B ADRA1D ADRA2A ADRA2B ADRA2C ADRB1 ADRB2 ADRB3 AGTR1 AGTR2 AKR1A1 AKR1B1 AKR1B10 AKR1C1 AKR1C3 AKT1 AKT2 AKT3 ALAS1 ALDH1A1 ALDH2 ALDH5A1 ALK ALOX12 ALOX15 ALOX5 ALOX5AP ALPL AMY2A ANKK1 ANO1 AOC1 AOC3 AOX1 APAF1 APEX1 APOB APP APRT AR ARAF ATIC ATM ATP1A1 ATP1A2 ATP1A3 ATP1A4 ATP1B1 ATP1B2 ATP1B3 ATP4A ATP4B ATR AURKA AURKB AURKC AVPR1A AVPR1B AVPR2 AXL BACE1 BBOX1 BCHE BCR BDKRB2 BHMT BHMT2 BIRC5 BLK BLM BMP2K BMPR1A BMPR1B BMPR2 BMX BRAF BRD4 BRS3 BRSK1 BRSK2 BTK BTN3A1 BUB1 C1S C5 CA1 CA11 CA12 CA13 CA14 CA2 CA3 CA4 CA5A CA5B CA6 CA7 CA9 CACNA1A CACNA1B CACNA1C CACNA1D CACNA1E CACNA1F CACNA1G CACNA1H CACNA1I CACNA1S CACNA2D1 CACNA2D2 CACNA2D3 CACNA2D4 CACNB1 CACNB2 CACNB3 CACNB4 CACNG1 CACNG2 CACNG3 CACNG4 CACNG5 CACNG6 CACNG7 CACNG8 CALCA CALCB CALCR CALCRL CALM1 CAMK1 CAMK1D CAMK1G CAMK2A CAMK2B CAMK2D CAMK2G CAMK4 CAMKK1 CAMKK2 CARS1 CASK CASP1 CASP6 CASR CBR1 CCKAR CCKBR CCR1 CCR2 CCR5 CD19 CD2 CD274 CD3D CD3E CD3G CD4 CD52 CD80 CD86 CDC25A CDC42BPA CDC42BPB CDC42BPG CDK1 CDK11A CDK11B CDK12 CDK13 CDK14 CDK15 CDK16 CDK17 CDK18 CDK19 CDK2 CDK3 CDK4 CDK5 CDK5R1 CDK6 CDK7 CDK8 CDK9 CDKL1 CDKL2 CDKL3 CDKL5 CELA1 CES2 CFTR CHD4 CHEK1 CHEK2 CHIA CHRM1 CHRM2 CHRM3 CHRM4 CHRM5 CHRNA1 CHRNA2 CHRNA3 CHRNA4 CHRNA6 CHRNA7 CHRNB1 CHRNB2 CHRNB3 CHRNB4 CHRND CHRNE CHRNG CHUK CILK1 CISD1 CIT CLCN2 CLK1 CLK2 CLK3 CLK4 CMA1 CMPK1 CNR1 CNR2 COL11A1 COL11A2 COL15A1 COL18A1 COL1A1 COL1A2 COL24A1 COL27A1 COL28A1 COL2A1 COL3A1 COL4A1 COL4A2 COL4A3 COL4A4 COL4A5 COL4A6 COL5A1 COL5A2 COL5A3 COL6A1 COL6A2 COL6A3 COL6A5 COL6A6 COMT COQ8A COQ8B CPS1 CPT1A CRBN CREBBP CSF1R CSF2RA CSF2RB CSF3R CSK CSNK1A1 CSNK1D CSNK1E CSNK1G1 CSNK1G2 CSNK1G3 CSNK2A1 CSNK2A2 CTSK CTSV CUL4A CXCL8 CXCR1 CXCR2 CXCR4 CYP11A1 CYP11B1 CYP11B2 CYP17A1 CYP19A1 CYP1A1 CYP1A2 CYP1B1 CYP21A2 CYP24A1 CYP26A1 CYP2A13 CYP2A6 CYP2C19 CYP2C9 CYP2D6 CYP2J2 CYP3A4 CYP3A43 CYP3A5 CYP3A7 CYP46A1 CYP51A1 CYSLTR1 CYSLTR2 DAGLA DAGLB DAPK1 DAPK2 DAPK3 DCK DCLK1 DCLK2 DCLK3 DDB1 DDR1 DDR2 DDX1 DDX42 DHCR7 DHFR DHODH DHX30 DIO1 DMD DMPK DOT1L DPP4 DPP7 DPP8 DPP9 DRD1 DRD2 DRD3 DRD4 DRD5 DSTYK DYRK1A DYRK1B DYRK2 EBP EBPL ECE1 EDNRA EDNRB EGFR EGLN1 EGLN2 EGLN3 EHMT2 EIF2AK1 EIF2AK4 EIF4E EPAS1 EPHA1 EPHA2 EPHA3 EPHA4 EPHA5 EPHA6 EPHA7 EPHA8 EPHB1 EPHB2 EPHB3 EPHB4 EPHB6 EPHX2 EPOR ERBB2 ERBB3 ERBB4 ERCC2 ERN1 ESR1 ESR2 ESRRA ESRRB ESRRG ETFB F10 F11 F12 F2 F2R F3 F5 F8 F9 FAAH FAP FARSB FAU FDPS FER FES FFAR1 FGA FGB FGF1 FGF23 FGFR1 FGFR2 FGFR3 FGG FGR FKBP1A FKBP1B FKBP4 FKBP5 FLT1 FLT3 FLT4 FN1 FNTA FNTB FOLR1 FOLR2 FOXM1 FPR1 FRK FSHR FUCA1 FXYD2 FYN GAA GABBR1 GABBR2 GABRA1 GABRA2 GABRA3 GABRA4 GABRA5 GABRA6 GABRB1 GABRB2 GABRB3 GABRD GABRE GABRG1 GABRG2 GABRG3 GABRP GABRQ GABRR1 GAK GALE GALR3 GARS1 GART GBA1 GBA2 GC GCGR GFER GGPS1 GHR GHRHR GHSR GIPR GLA GLP1R GLP2R GLRA1 GLRB GLUL GMNN GNAI1 GNRHR GP6 GPBAR1 GPER1 GPR35 GPR39 GRIA1 GRIA2 GRIA3 GRIA4 GRIK1 GRIK2 GRIK3 GRIK4 GRIK5 GRIN1 GRIN2A GRIN2B GRIN2C GRIN2D GRIN3A GRIN3B GRK1 GRK2 GRK4 GRK5 GRK7 GSK3A GSK3B GSPT2 GSTA1 GSTK1 GSTO1 GSTP1 GTPBP4 GUCY1A1 GUCY1A2 GUCY1B1 GUCY2C GUSB H1-0 HAO1 HBB HCAR2 HCAR3 HCK HCN4 HCRTR1 HCRTR2 HDAC1 HDAC10 HDAC11 HDAC2 HDAC3 HDAC4 HDAC5 HDAC6 HDAC7 HDAC8 HDAC9 HIF1A HIPK1 HIPK2 HIPK3 HIPK4 HMGB1 HMGCR HNF4A HPD HPGD HPN HRH1 HRH2 HRH3 HRH4 HSD11B1 HSD11B2 HSD17B1 HSD17B10 HSD17B3 HSD3B1 HSD3B2 HSP90AA1 HSP90AB1 HTR1A HTR1B HTR1D HTR1E HTR1F HTR2A HTR2B HTR2C HTR3A HTR3B HTR3C HTR3D HTR3E HTR4 HTR5A HTR6 HTR7 HTT HUNK IARS1 IARS2 ICAM1 IDE IDO1 IFNAR1 IFNAR2 IFNG IFNGR1 IFNGR2 IGF1R IKBKB IKBKE IKZF1 IKZF3 IL11RA IL12A IL12B IL13 IL17A IL17RA IL1B IL1R1 IL23A IL2RA IL2RB IL2RG IL4R IL5 IL5RA IL6 IL6R IL6ST ILK IMPA1 IMPDH1 IMPDH2 INSR INSRR IRAK1 IRAK3 IRAK4 ITGA2B ITGA4 ITGA5 ITGAL ITGAV ITGB1 ITGB2 ITGB3 ITGB5 ITGB6 ITGB7 ITGB8 ITK JAK1 JAK2 JAK3 KCNA1 KCNA10 KCNA2 KCNA3 KCNA4 KCNA5 KCNA6 KCNA7 KCNB1 KCNB2 KCNC1 KCNC2 KCNC3 KCNC4 KCND1 KCND2 KCND3 KCNF1 KCNG1 KCNG2 KCNG3 KCNG4 KCNH1 KCNH2 KCNH3 KCNH4 KCNH5 KCNH6 KCNH7 KCNH8 KCNJ11 KCNJ8 KCNK10 KCNK18 KCNK2 KCNK3 KCNK9 KCNN4 KCNQ1 KCNQ2 KCNQ3 KCNQ4 KCNQ5 KCNS1 KCNS2 KCNS3 KCNV1 KCNV2 KDM1A KDM4E KDR KEAP1 KISS1R KIT KLKB1 KMT2A L3MBTL1 LAMA1 LAMA2 LAMA3 LAMA4 LAMA5 LAMB1 LAMB2 LAMB3 LAMB4 LAMC1 LAMC2 LAMC3 LATS1 LATS2 LCK LEPR LHCGR LIMK1 LIMK2 LIPC LIPF LIPG LMNA LOXL2 LOXL3 LOXL4 LPL LRRK2 LTA4H LTB4R2 LTK LYN MAK MAOA MAOB MAP2K1 MAP2K2 MAP2K3 MAP2K4 MAP2K5 MAP2K6 MAP2K7 MAP3K1 MAP3K10 MAP3K11 MAP3K12 MAP3K13 MAP3K15 MAP3K19 MAP3K2 MAP3K20 MAP3K3 MAP3K4 MAP3K5 MAP3K7 MAP3K9 MAP4K1 MAP4K2 MAP4K3 MAP4K4 MAP4K5 MAPK1 MAPK10 MAPK11 MAPK12 MAPK13 MAPK14 MAPK15 MAPK3 MAPK7 MAPK8 MAPK9 MAPKAPK2 MAPKAPK3 MAPT MARK1 MARK2 MARK3 MARK4 MARS2 MAST1 MC1R MC2R MC3R MC4R MC5R MDM2 MELK MEN1 MERTK MET METAP1 METAP2 MGAM MGAM2 MGAT2 MGLL MINK1 MITF MKNK1 MKNK2 MLNR MME MMP1 MMP12 MMP13 MMP2 MMP3 MMP7 MMP8 MMP9 MPL MPO MS4A1 MST1R MT-CO2 MTNR1A MTNR1B MTOR MTTP MUSK MYLK MYLK2 MYLK3 MYLK4 MYO3A MYO3B MYT1 NAMPT NAPEPLD NAPRT NCOA3 NCOR2 NEK2 NEK5 NEK6 NEK7 NEK9 NEU4 NFKB1 NFKB2 NISCH NLK NOD2 NOX1 NPC1 NPC1L1 NPR1 NPSR1 NPY1R NPY2R NQO1 NQO2 NR1H4 NR1I2 NR1I3 NR2F2 NR3C1 NR3C2 NSD2 NTRK1 NTRK2 NTRK3 NUAK1 NUAK2 NUDT1 OLA1 OPA1 OPRD1 OPRK1 OPRL1 OPRM1 OR51E2 OXSR1 OXTR P2RY12 P2RY2 P4HTM PAK1 PAK2 PAK3 PAK4 PAK5 PAK6 PARP1 PCSK9 PCYT1A PDCD1 PDCD4 PDE10A PDE11A PDE1A PDE1B PDE1C PDE2A PDE3A PDE3B PDE4A PDE4B PDE4C PDE4D PDE5A PDE6A PDE6B PDE6C PDE6D PDE6G PDE6H PDE7A PDE7B PDE8A PDE8B PDE9A PDGFRA PDGFRB PDPK1 PEBP1 PGA5 PGF PGR PHKG1 PHKG2 PHOSPHO1 PIK3C2B PIK3C2G PIK3CA PIK3CB PIK3CD PIK3CG PIM1 PIM2 PIM3 PIN1 PIP4K2B PIP4K2C PIP5K1A PIP5K1C PKM PKMYT1 PKN1 PKN2 PKN3 PLA2G4C PLA2G7 PLAT PLAU PLD1 PLD2 PLG PLK1 PLK2 PLK3 PLK4 PMP22 PNLIP PNP POLB PPARA PPARD PPARG PPAT PPIA PPIB PPID PPP3CA PRCP PREP PRKAA1 PRKAA2 PRKAB1 PRKAB2 PRKACA PRKACB PRKACG PRKAG1 PRKAG2 PRKAG3 PRKAR2A PRKCA PRKCB PRKCD PRKCE PRKCG PRKCH PRKCI PRKCQ PRKCZ PRKD1 PRKD2 PRKD3 PRKG1 PRKG2 PRKX PRP4K PRSS1 PRSS2 PRSS3 PSMC4 PTAFR PTGDR PTGDR2 PTGER1 PTGER2 PTGER3 PTGER4 PTGES PTGFR PTGIR PTGS1 PTGS2 PTH1R PTK2 PTK2B PTK6 PTPN1 PTPN7 PYGB RAB6A RAB9A RAF1 RARA RARB RARG RBP4 RBX1 RCOR1 RECQL RELA REN RET RGS12 RIN1 RIOK1 RIOK2 RIOK3 RIPK1 RIPK2 RIPK3 ROCK1 ROCK2 RORC ROS1 RPE65 RPL10 RPL10A RPL11 RPL12 RPL13 RPL13A RPL14 RPL15 RPL17 RPL18 RPL18A RPL19 RPL21 RPL22 RPL23 RPL23A RPL24 RPL26 RPL27 RPL27A RPL28 RPL29 RPL3 RPL30 RPL31 RPL32 RPL34 RPL35 RPL35A RPL36 RPL36A RPL37 RPL37A RPL38 RPL39 RPL4 RPL41 RPL5 RPL6 RPL7 RPL7A RPL8 RPL9 RPLP0 RPLP1 RPS10 RPS11 RPS12 RPS13 RPS14 RPS15 RPS15A RPS16 RPS17 RPS18 RPS19 RPS2 RPS20 RPS21 RPS23 RPS24 RPS25 RPS26 RPS27 RPS27A RPS28 RPS29 RPS3 RPS3A RPS4X RPS4Y1 RPS5 RPS6 RPS6KA1 RPS6KA2 RPS6KA3 RPS6KA4 RPS6KA5 RPS6KA6 RPS6KB1 RPS7 RPS8 RPS9 RPSA RXFP1 RXFP2 RXRA RXRB RXRG S1PR1 S1PR2 S1PR3 S1PR4 S1PR5 SBK1 SBK3 SCN10A SCN11A SCN1A SCN2A SCN3A SCN4A SCN5A SCN7A SCN8A SCN9A SCNN1A SCNN1B SCNN1G SCTR SELP SEPTIN9 SERPINA6 SERPINC1 SGK2 SGK3 SGPL1 SHBG SI SIGMAR1 SIK1 SIK2 SIK3 SIRT1 SIRT2 SIRT3 SIRT5 SLC10A1 SLC12A1 SLC12A3 SLC18A2 SLC19A1 SLC22A11 SLC22A12 SLC22A2 SLC22A3 SLC22A6 SLC22A8 SLC25A21 SLC25A6 SLC29A1 SLC2A1 SLC46A1 SLC47A1 SLC5A1 SLC5A2 SLC5A4 SLC6A1 SLC6A2 SLC6A3 SLC6A4 SLC6A9 SLC9A3 SLCO1B1 SLCO1B3 SLCO2A1 SLK SMN1 SMN2 SNAP25 SNRK SOAT1 SOST SQLE SRC SRD5A1 SRD5A2 SRD5A3 SRMS SRPK1 SRPK2 SRPK3 SRPRA SSTR1 SSTR2 SSTR3 SSTR4 SSTR5 ST14 STAT1 STAT6 STK10 STK11 STK16 STK17A STK17B STK24 STK25 STK26 STK3 STK32A STK32B STK32C STK33 STK35 STK38 STK38L STK4 STS SUCLA2 SULT1A1 SV2A SYK TAAR1 TACR1 TACR3 TAOK1 TAOK2 TAOK3 TARBP2 TAS2R1 TAS2R10 TAS2R13 TAS2R14 TAS2R16 TAS2R19 TAS2R20 TAS2R3 TAS2R30 TAS2R31 TAS2R38 TAS2R39 TAS2R4 TAS2R40 TAS2R41 TAS2R43 TAS2R46 TAS2R5 TAS2R50 TAS2R60 TAS2R7 TAS2R8 TAS2R9 TBK1 TBXA2R TBXAS1 TDP1 TEAD4 TEC TEK TESK1 TESK2 TFPI TGFB1 TGFB2 TGFB3 TGFBR1 TGFBR2 TH THPO THRA THRB TIE1 TK1 TLK1 TLK2 TLR7 TLR8 TLR9 TMEM97 TNF TNFSF11 TNFSF13B TNIK TNK1 TNK2 TNNC1 TNNI3 TNNI3K TNNT2 TOP2A TOP2B TP53 TP53RK TPH1 TPH2 TPO TRHR TRPA1 TRPM2 TRPM6 TRPV1 TSHR TSSK1B TST TTK TTR TUBA1A TUBA1B TUBA1C TUBA3C TUBA3E TUBA4A TUBB TUBB1 TUBB2A TUBB2B TUBB3 TUBB4A TUBB4B TUBB6 TUBB8 TXK TXNRD1 TYK2 TYMS TYR TYRO3 UGCG ULK1 ULK2 ULK3 USP2 VAMP2 VDR VEGFA VKORC1 VRK2 VWF WEE1 WEE2 XDH YES1 ZAP70
Column: mmc2.xlsx-ST2-Unnamed_2
Caption: Supplementary Tables S1–S10

Genes (6): CSK KCNN4 MC1R MDM2 TUBB ULK3
Column: mmc2.xlsx-ST3-Unnamed_1; mmc2.xlsx-ST3-Unnamed_3
Caption: Supplementary Tables S1–S10

Genes (11): COL1A2 CYP1A2 CYP51A1 DCLK2 FGFR2 GIPR KCNN4 MAPT RPS23 SV2A ULK3
Column: mmc2.xlsx-ST4-Unnamed_2
Caption: Supplementary Tables S1–S10

Genes (16): COL1A2 CSK CYP1A2 FAAH FDPS FGFR2 KCNN4 MAP3K1 PIK3C2B RPL13 RPS18 RPS23 SIK2 SIRT5 SV2A ULK3
Column: mmc2.xlsx-ST6-Unnamed_4
Caption: Supplementary Tables S1–S10

Genes (338): ABCA1 ABCC5 ABCC8 ABCG2 ACOX1 ACOX3 ACVR2A ACVR2B ACVRL1 ADCK1 ADH1A ADK ADRA2A AKR1A1 AKR1B1 AKR1B10 AKR1C1 AKT1 AKT2 ALDH2 ALOX5 ALOX5AP ALPL ANKK1 ATP1B2 AXL BCR BLK BMPR1A BRSK2 BTN3A1 CA13 CACNA1A CACNA1E CACNA1H CACNA1I CACNA2D2 CACNA2D3 CACNB1 CACNG6 CACNG8 CALCA CALCB CALM3 CAMK1 CAMK1D CAMK4 CASR CBR1 CCR1 CCR5 CD86 CDC42BPA CDC42BPB CDC42BPG CDK11A CDK11B CDK14 CDK18 CDK3 CDK5 CDK5R1 CDKL1 CHEK1 CHRNA2 CHRNA7 CHRNB1 CHRNB2 CHRNE CLK3 CMA1 CMPK1 CNR2 COL11A2 COL15A1 COL18A1 COL24A1 COL27A1 COL2A1 COL4A1 COL4A2 COL5A3 COL6A1 COL6A2 COMT CSF3R CSK CSNK1G1 CSNK1G2 CUL4A CXCR1 CXCR2 CYP11A1 CYP1A1 CYP24A1 CYP46A1 CYP51A1 DAGLA DAGLB DAPK2 DCLK2 DDR1 DDX1 DDX42 DHFR DHODH DMPK DPP8 DRD4 DSTYK ECE1 EGLN2 EHMT2 EIF2AK1 EPAS1 EPHA1 EPHA4 EPHB1 EPHB2 EPHB3 EPHX2 ERBB2 ERBB3 ESR1 FAAH FES FGFR2 FKBP1B FKBP5 FLT1 FLT4 FN1 FOLR1 FOXM1 FUCA1 FYN GAA GABBR1 GALE GIPR GLP1R GLUL GPBAR1 GRIN2D GSTP1 HDAC10 HDAC3 HDAC4 HDAC7 HTR1D HTR3A HTR3D HTR6 ICAM1 IFNAR1 IFNGR2 IGF1R IL11RA IL2RB INSR ITGAL ITGB2 ITGB3 ITGB5 JAK2 KCNA2 KCNA3 KCNG2 KCNH3 KCNJ11 KCNN4 KCNQ1 KEAP1 KLKB1 LAMA3 LAMB2 LAMB3 LAMC1 LATS2 LIMK1 LIMK2 LIPG LOXL4 MAP2K1 MAP2K3 MAP3K1 MAP3K11 MAP3K12 MAP3K5 MAP3K9 MAP4K3 MAP4K4 MAPK11 MAPK12 MAPK13 MAPK3 MARK2 MARK3 MEN1 METAP2 MGAT2 MGLL MINK1 MMP9 MPL MST1R MTOR MYLK MYLK4 MYO3B NAPEPLD NCOR2 NFKB1 NISCH NQO2 NUAK2 OPRL1 OXTR PAK1 PAK2 PARP1 PDCD4 PDE1B PDE2A PDE4A PDE4B PDE4D PDE6B PGF PIK3CD PIM3 PIP4K2C PIP5K1C PLA2G4C PLAT PLAU PPARD PPARG PRKAG2 PRKAR2A PRKCB PRKCD PRKCH PRKCZ PRKG1 PTGDR PTGFR PTGIR PTK2B PYGB RAF1 RARA RARB RECQL RET RGS12 RIN1 RIPK2 ROCK2 RORC RPL11 RPL14 RPL18 RPL22 RPL27A RPL28 RPL37 RPS11 RPS12 RPS2 RPS20 RPS26 RPS6KA2 RPS6KA4 RPS8 RPS9 RXRA RXRB S1PR2 SBK1 SCN5A SCN9A SCNN1B SGPL1 SHBG SIGMAR1 SIK2 SIRT2 SLC19A1 SLC22A12 SLC29A1 SLC2A1 SLC6A9 SLC9A3 SQLE SRD5A1 SRD5A3 ST14 STK10 STK24 STK25 STK32C STK33 STK38L SV2A TAS2R13 TAS2R20 TAS2R3 TAS2R4 TBK1 TBXA2R TDP1 TEC TESK2 TGFBR1 THPO THRA TIE1 TK1 TLK1 TNF TNIK TNNC1 TNNI3K TOP2B TP53RK TPO TRPM2 TRPV1 TSHR TST TTK TUBB TUBB2A TUBB3 VAMP2 VDR VKORC1
Column: mmc2.xlsx-ST7-Unnamed_2
Caption: Supplementary Tables S1–S10

Genes (339): ABCA1 ABCC5 ABCG2 ABHD12 ACAD10 ACOX1 ACOX3 ACVR1B ACVR2A ACVR2B ADCK1 AKR1A1 AKR1B1 AKR1C1 AKT1 ALDH2 ALOX5 ALOX5AP ALPL ANKK1 AOC1 ATIC ATP1B2 AURKB AXL BCR BLK BMPR1A BRSK2 BTN3A1 CA13 CA2 CACNA1A CACNA1E CACNA1H CACNA1I CACNA2D2 CACNA2D3 CACNG6 CACNG8 CALM3 CAMK1 CAMK1D CAMK4 CBR1 CCR1 CCR5 CD86 CDC42BPB CDK11A CDK14 CDK18 CDK5R1 CHEK1 CHRFAM7A CHRNA2 CHRNB1 CHRNB2 CHRNE CMPK1 CNR2 COL11A2 COL15A1 COL18A1 COL24A1 COL27A1 COL4A1 COL4A2 COL5A3 COL6A1 COL6A2 COMT CSF3R CSK CSNK1G1 CSNK1G2 CTSK CXCR1 CXCR2 CYP11A1 CYP1B1 CYP21A2 CYP24A1 CYP46A1 CYP51A1 DAGLA DAGLB DAPK2 DCLK2 DDR1 DDX1 DDX42 DHFR DHODH DMPK DPP8 DRD4 DSTYK ECE1 EGLN2 EHMT2 EIF4E EPAS1 EPHA1 EPHA4 EPHB1 EPHB2 EPHB3 EPHX2 ERBB2 ERBB3 ESR1 F10 FES FGFR2 FKBP1B FKBP4 FLT1 FLT4 FN1 FOLR2 FPGT-TNNI3K FUCA1 FYN GAA GABBR1 GAK GALE GART GFER GIPR GLP1R GPBAR1 GRIN2D GRK4 HDAC10 HDAC3 HDAC4 HDAC7 HTR3B HTR6 HTT ICAM1 IFNAR2-IL10RB IFNGR1 IFNGR2 IGF1R IKZF3 IL11RA IL1R1 IL2RB IMPDH2 INSR ITGAL ITGB2 ITGB3 ITGB5 JAK2 KCNA3 KCNG2 KCNH2 KCNH3 KCNJ11 KCNN4 KCNQ1 KDM1A KEAP1 KLKB1 LAMB2 LAMB3 LAMC1 LATS2 LEPR LIMK1 LIMK2 LOXL4 LTA4H MAP2K1 MAP2K3 MAP3K1 MAP3K10 MAP3K11 MAP3K12 MAP3K3 MAP3K5 MAP3K9 MAP4K2 MAP4K5 MAPK13 MAPK3 MAPKAPK3 MARK3 MC1R MEN1 METAP2 MGAT2 MGLL MINK1 MKNK1 MMP9 MPL MTOR MYLK MYLK4 MYO3B NAPEPLD NCOR2 NEK9 NFKB1 NPC1 NQO2 OPRL1 OXTR P4HTM PAK1 PAK2 PARP1 PDCD1 PDCD4 PDE1B PDE2A PDE3B PDE4A PDE4D PDE6B PHKG2 PIK3CD PIM3 PIP5K1C PLA2G4C PLAT PLAU PLD2 PLK1 PPARD PPARG PRKAA1 PRKAG2 PRKAR2A PRKCB PRKCD PRKCH PRKCZ PRKG1 PTGDR PTGDR2 PTGER2 PTGFR PTK2B PYGB RAF1 RARB RECQL RELA RET RGS12 RIN1 RIPK1 RIPK2 RIPK3 ROCK2 RPL11 RPL13 RPL14 RPL17 RPL22 RPL28 RPL37 RPS11 RPS12 RPS18 RPS2 RPS20 RPS26 RPS3A RPS6KA2 RPS6KA4 RPS8 RPS9 RXRA S1PR2 SBK1 SCN4A SCN5A SCN9A SGPL1 SIGMAR1 SIK2 SIRT2 SLC19A1 SLC29A1 SLC2A1 SLC6A9 SLC9A3 SQLE SRD5A1 SRD5A3 SRPK1 ST14 STAT6 STK10 STK24 STK25 STK32C STK33 STK38L TARBP2 TAS2R20 TAS2R4 TAS2R5 TBK1 TBXA2R TDP1 TEC TESK2 TGFBR1 TIE1 TK1 TLK1 TLR9 TNF TNIK TNNC1 TOP2B TP53RK TPO TRPM2 TRPV1 TSHR TST TTK TUBA1C TUBB TUBB2B TYK2 ULK3 VAMP2 VDR VKORC1
Column: mmc2.xlsx-ST7-Unnamed_4
Caption: Supplementary Tables S1–S10

Genes (340): ABCA1 ABCC5 ABCG2 ABHD12 ACAD10 ACOX1 ACOX3 ACVR1B ACVR2A ACVR2B ADCK1 AKR1A1 AKR1B1 AKR1C1 AKT1 ALDH2 ALOX5 ALOX5AP ALPL ANKK1 AOC1 ATIC ATP1B2 AURKB AXL BCR BLK BMPR1A BRSK2 BTN3A1 CA13 CA2 CACNA1A CACNA1E CACNA1H CACNA1I CACNA2D2 CACNA2D3 CACNG6 CACNG8 CALM3 CAMK1 CAMK1D CAMK4 CBR1 CCR1 CCR5 CD86 CDC42BPB CDK11A CDK14 CDK18 CDK5R1 CHEK1 CHRFAM7A CHRNA2 CHRNB1 CHRNB2 CHRNE CMPK1 CNR2 COL11A2 COL15A1 COL18A1 COL24A1 COL27A1 COL4A1 COL4A2 COL5A3 COL6A1 COL6A2 COMT CSF3R CSK CSNK1G1 CSNK1G2 CTSK CXCR1 CXCR2 CYP11A1 CYP1B1 CYP21A2 CYP24A1 CYP46A1 CYP51A1 DAGLA DAGLB DAPK2 DCLK2 DDR1 DDX1 DDX42 DHFR DHODH DMPK DPP8 DRD4 DSTYK ECE1 EGLN2 EHMT2 EIF4E EPAS1 EPHA1 EPHA4 EPHB1 EPHB2 EPHB3 EPHX2 ERBB2 ERBB3 ESR1 F10 FES FGFR2 FKBP1B FKBP4 FLT1 FLT4 FN1 FOLR2 FPGT-TNNI3K FUCA1 FYN GAA GABBR1 GAK GALE GART GFER GIPR GLP1R GPBAR1 GRIN2D GRK4 HDAC10 HDAC3 HDAC4 HDAC7 HTR3B HTR6 HTT ICAM1 IFNAR2 IFNGR1 IFNGR2 IGF1R IKZF3 IL11RA IL1R1 IL2RB IMPDH2 INSR ITGAL ITGB2 ITGB3 ITGB5 JAK2 KCNA3 KCNG2 KCNH2 KCNH3 KCNJ11 KCNN4 KCNQ1 KDM1A KEAP1 KLKB1 LAMB2 LAMB3 LAMC1 LATS2 LEPR LIMK1 LIMK2 LOXL4 LTA4H MAP2K1 MAP2K3 MAP3K1 MAP3K10 MAP3K11 MAP3K12 MAP3K3 MAP3K5 MAP3K9 MAP4K2 MAP4K5 MAPK13 MAPK3 MAPKAPK3 MARK3 MC1R MEN1 METAP2 MGAT2 MGLL MINK1 MKNK1 MMP9 MPL MTOR MYLK MYLK4 MYO3B NAPEPLD NCOR2 NEK9 NFKB1 NPC1 NQO2 OPRL1 OXTR P4HTM PAK1 PAK2 PARP1 PDCD1 PDCD4 PDE1B PDE2A PDE3B PDE4A PDE4D PDE6B PHKG2 PIK3CD PIM3 PIP5K1C PLA2G4C PLAT PLAU PLD2 PLK1 PPARD PPARG PRKAA1 PRKAG2 PRKAR2A PRKCB PRKCD PRKCH PRKCZ PRKG1 PTGDR PTGDR2 PTGER2 PTGFR PTK2B PYGB RAF1 RARB RECQL RELA RET RGS12 RIN1 RIPK1 RIPK2 RIPK3 ROCK2 RPL11 RPL13 RPL14 RPL17 RPL22 RPL28 RPL37 RPS11 RPS12 RPS18 RPS2 RPS20 RPS26 RPS3A RPS6KA2 RPS6KA4 RPS8 RPS9 RXRA S1PR2 SBK1 SCN4A SCN5A SCN9A SGPL1 SIGMAR1 SIK2 SIRT2 SLC19A1 SLC29A1 SLC2A1 SLC6A9 SLC9A3 SQLE SRD5A1 SRD5A3 SRPK1 ST14 STAT6 STK10 STK24 STK25 STK32C STK33 STK38L TARBP2 TAS2R14 TAS2R20 TAS2R4 TAS2R5 TBK1 TBXA2R TDP1 TEC TESK2 TGFBR1 TIE1 TK1 TLK1 TLR9 TNF TNIK TNNC1 TOP2B TP53RK TPO TRPM2 TRPV1 TSHR TST TTK TUBA1C TUBB TUBB2B TYK2 ULK3 VAMP2 VDR VKORC1
Column: mmc2.xlsx-ST7-Unnamed_6
Caption: Supplementary Tables S1–S10

Genes (8): CSK KCNN4 MAPT MC1R MDM2 RPS23 TUBB ULK3
Column: mmc2.xlsx-ST8-Supplementary_Table_8_Druggable_targets_and_coresponding_drugs; mmc2.xlsx-ST9-Supplementary_Table_9_Sensitivity_analysis_used_TwoSampleMR_package_on_the_association_between_druaggable_target_gene_expression_and_breast_cancer_risk
Caption: Supplementary Tables S1–S10

Paper: PMC10628347
